Paper: PMC11427897
Source: Rummagene, which extracts columns of genes from supplementary tables. Genes are given as human symbols even where the study used another organism, and not in the table's order.

Column: PED4-8-193.nxml-TABLE_1-Gene
Genes (7): ADAR, IFIH1, RNASEH2A, RNASEH2B, RNASEH2C, SAMHD1, TREX1
